Gene lists read by software from the paper's tables and supplementary files (Rummagene). Names were converted to human gene symbols, whatever the organism studied; row order is not kept.

Genes (35): ACD, ARID5A, ARPC5, ATAD5, CD276, CENPI, CPNE2, DEPDC1B, GPR137C, HES1, IFI27, IL1R1, KIF15, LIG4, LTBP3, MKNK2, MYO1D, NCOA7, NRP2, NUDT1, PEAK1, PID1, PIMREG, PIR, PRDM15, RHBDF2, RNF187, RUMY1, STAT2, TBL1X, TENM3, TGFBR1, TMUB2, TUBD1, ZNF827
Column: 41419_2020_3041_MOESM1_ESM.docx-0-Gene_ID
Caption: genes had a fold change >2, and 38 genes had >2-fold downregulation (Supplementary Table **S1**)  Supplementary information

Genes (36): ACD, ARID5A, ARPC5, ATAD5, CD276, CENPI, CPNE2, DEPDC1B, F8A2, GPR137C, HES1, IFI27, IL1R1, KIF15, LIG4, LTBP3, MKNK2, MYO1D, NCOA7, NRP2, NUDT1, PEAK1, PID1, PIMREG, PIR, PRDM15, RHBDF2, RNF187, RUMY1, STAT2, TBL1X, TENM3, TGFBR1, TMUB2, TUBD1, ZNF827
Column: 41419_2020_3041_MOESM1_ESM.docx-0-Gene_Name
Caption: genes had a fold change >2, and 38 genes had >2-fold downregulation (Supplementary Table **S1**)  Supplementary information

Genes (47): ABCF1, ABHD18, AKAP12, AOX1, ATM, C1QTNF1, CHD8, DHX37, ELOVL7, GBP3, GCNT4, GK5, HGH1, HGSNAT, HIVEP2, IL1R1, IL4R, ITPKB, LAMC2, LYRM4, MAGEB17, MAP3K9, MARCHF4, MGLL, MMGT1, MMP1, MMP10, N4BP2, NAPB, NAPEPLD, NRF1, NUDT1, PDE4DIP, PPFIBP1, PPM1M, RNASEH2B, SAMD9L, SGIP1, SLC4A7, SOX9, STK32C, STN1, UNC5A, USP53, WSB1, ZNF329, ZNG1B
Column: 41419_2020_3041_MOESM1_ESM.docx-1-Gene_ID
Caption: genes had a fold change >2, and 38 genes had >2-fold downregulation (Supplementary Table **S1**)  Supplementary information

Genes (47): ABCF1, ABHD18, AKAP12, AOX1, ATM, C1QTNF1, CHD8, DHX37, ELOVL7, F8A3, GBP3, GCNT4, GK5, HGH1, HGSNAT, HIVEP2, IL1R1, IL4R, ITPKB, LAMC2, LYRM4, MAGEB17, MAP3K9, MGLL, MMGT1, MMP1, MMP10, N4BP2, NAPB, NAPEPLD, NRF1, NUDT1, PDE4DIP, PPFIBP1, PPM1M, RNASEH2B, SAMD9L, SGIP1, SLC4A7, SOX9, STK32C, STN1, UNC5A, USP53, WSB1, ZNF329, ZNG1B
Column: 41419_2020_3041_MOESM1_ESM.docx-1-Gene_Name
Caption: genes had a fold change >2, and 38 genes had >2-fold downregulation (Supplementary Table **S1**)  Supplementary information

Paper: PMC7532977
